Paper: PMC10162941 (part 2 of 2)
Source: Rummagene, which extracts columns of genes from supplementary tables. Genes are given as human symbols even where the study used another organism, and not in the table's order.

Column: 41388_2023_2662_MOESM12_ESM.xlsx-Table_S3-Unnamed_12
Caption: on 2887 consensus SEs present in at least 2 of our 24 samples (Table **S3**)  Table S3
Genes (176): ABCC5 ABO ACER2 ACKR3 ACOX3 ACTN1 ADORA2B AJUBA AKR1B1 ALOX5AP AMIGO2 ARL14 ARTN ASAP2 AXIN2 BHLHE41 BST2 C1orf116 CA12 CAMK2N1 CAPN2 CAV1 CAVIN1 CCN5 CCNT2 CDC25B CDCP1 CDH3 CDK5R1 CHRDL2 CHST3 CNOT12 COL6A1 COL6A2 CUEDC1 CXXC1 CXXC5 CYB5A CYTH4 DDIT3 DENND2D DHRS2 DKK1 DLX1 DNAJA4 DNAJB13 DPYSL3 DTX4 DUSP4 EDN1 EHD2 EMX2 FAM110C FAM20A FGFR3 FMNL1 FMNL3 FN1 FOXA1 FOXQ1 FST GAS6 GATA6 GFOD1 GIGYF1 GNA12 GPR15LG GPR87 GRAMD2B HEBP2 HOXA10 HOXD8 HSD17B2 HTRA1 IFI44L IFIT2 IL10RA IL20RA INO80C INSIG1 IRF6 IRX3 ITGA3 IVL KLF5 KRT5 KSR1 LAMB1 LAMB3 LPCAT4 MAB21L3 MACC1 MAP7D1 MDGA1 MGST2 MICAL2 MTMR11 MUS81 NOD1 NR2F2 NT5DC2 NT5E OAS1 PAX8 PDGFA PDP1 PHLDB1 PIK3CD PIK3R1 PLA2G4D PLAAT3 PLEKHO1 PMEPA1 PNMT PPARG PPFIBP2 PPP1R1B PRR15L PTMS PTP4A1 RAB15 RAMP1 RAPGEFL1 RASA3 RHOBTB2 RHOU RIPK4 RPS19BP1 SACK1A SEMA3F SEMA4D SEPTIN1 SERPINA1 SGPL1 SH3TC1 SHH SLC1A3 SLC1A4 SLC2A4RG SLC43A3 SMIM5 SNX10 SOX13 SPHK1 SPI1 SPINK1 SPRY4 SRRT SULF2 TBX2 TENT5C TESC TFAP2A TGFBI THRA TMEM238L TMEM253 TMEM97 TMPRSS4 TMSB10 TNNT3 TNS1 TRIB2 TRIM31 UNC5B VANGL2 VGLL3 VIPR1 VWA1 WNT6 WNT7A ZNF281 ZNF552 ZNF696 ZNF703 ZNF888

Column: 41388_2023_2662_MOESM12_ESM.xlsx-Table_S3-Unnamed_19
Caption: on 2887 consensus SEs present in at least 2 of our 24 samples (Table **S3**)  Table S3
Genes (2477): A4GALT AARS2 ABCA1 ABCA2 ABCA4 ABCB8 ABCB9 ABCC2 ABCC4 ABCC5 ABCC6 ABCG1 ABHD12 ABHD15 ABHD17C ABHD2 ABHD4 ABHD5 ABL1 ABLIM1 ABO ABR ABTB3 ACAP1 ACBD3 ACE ACER2 ACKR2 ACKR3 ACOT7 ACOT9 ACOX3 ACP7 ACSF2 ACSL1 ACTN1 ACTR3 ACTR3C ACTRT3 ADAM12 ADAM19 ADAM9 ADARB1 ADAT1 ADAT3 ADCY6 ADCY7 ADCYAP1 ADGRA3 ADGRB2 ADGRF1 ADGRF3 ADGRG5 ADGRG6 ADK ADM ADORA2B ADRM1 ADTRP AFAP1 AFAP1L2 AFTPH AGAP1 AGFG1 AGFG2 AGO2 AGPAT3 AHNAK AHR AIF1 AIG1 AIM2 AJUBA AKAP12 AKAP13 AKAP5 AKIRIN2 AKR1B1 AKR1C2 AKT1 ALCAM ALDH1A3 ALDH1L1 ALDH3B1 ALOX5AP ALOXE3 ALPP AMIGO2 AMOTL1 AMOTL2 ANGPTL2 ANK3 ANKLE2 ANKMY1 ANKMY2 ANKRD10 ANKRD13A ANKRD22 ANKRD24 ANKRD29 ANKRD33B ANKRD39 ANKRD40 ANKRD44 ANKRD50 ANKS1A ANKZF1 ANO1 ANO6 ANP32A ANP32B ANPEP ANTXR1 ANTXR2 ANXA1 ANXA11 ANXA2 ANXA2R ANXA3 ANXA4 ANXA6 AOPEP AOX1 AP2A2 APCDD1L APH1B APOBEC3G APOBEC3H APOE APOL2 APOLD1 APP AQP3 ARAF ARAP3 AREG ARHGAP10 ARHGAP12 ARHGAP17 ARHGAP18 ARHGAP22 ARHGAP23 ARHGAP25 ARHGAP26 ARHGAP29 ARHGAP30 ARHGAP31 ARHGAP33 ARHGAP42 ARHGAP45 ARHGEF1 ARHGEF10L ARHGEF12 ARHGEF18 ARHGEF19 ARHGEF2 ARHGEF28 ARHGEF3 ARHGEF33 ARHGEF37 ARHGEF4 ARID1A ARID2 ARID3A ARID5B ARL14 ARL3 ARL4C ARL4D ARL6IP5 ARMC2 ARMC5 ARMC7 ARMC9 ARPC1A ARPC5L ARRB1 ARRDC3 ARSG ARSI ART4 ASAP1 ASAP2 ASAP3 ASB6 ASF1B ASL ASPH ASS1 ASTN2 ASXL1 ATAT1 ATF1 ATF7IP ATG7 ATL2 ATOH8 ATP13A3 ATP1B1 ATP2A2 ATP2B4 ATP5F1E ATP5ME ATP5PO ATP6AP2 ATP8B1 ATP9A ATRIP ATXN1 ATXN10 ATXN3L ATXN7L3 AXIN2 AXL AZIN1 B3GALT6 B3GAT1 B3GNT2 B3GNT3 B4GALNT3 B4GALNT4 BACC1 BACH1 BAHD1 BAIAP2L2 BAMBI BANP BAX BAZ2A BBOX1 BBX BCAR3 BCAS1 BCAS4 BCAT2 BCKDHB BCL11A BCL2L1 BCL2L10 BCL2L11 BCL6 BCL7C BDH1 BFSP1 BHLHE40 BHLHE41 BICD2 BIN1 BIRC2 BIRC5 BLCAP BLID BLM BMAL1 BMAL2 BMERB1 BMF BMP1 BMP8A BNC1 BNC2 BOK BPGM BPHL BRD2 BRD4 BRSK1 BSCL2 BST2 BTBD16 BTBD19 BTBD3 BTG1 BTG2 C10orf67 C17orf107 C19orf12 C19orf47 C1QTNF1 C1QTNF6 C1orf116 C1orf159 C1orf162 C1orf21 C1orf35 C1orf52 C2CD2 C2orf42 C3orf52 C4orf36 C6orf132 C8orf58 CA11 CA12 CAB39 CABIN1 CABLES1 CACNA1C CACNA1D CACNG4 CADPS CALM2 CALML4 CAMK2N1 CAMSAP1 CAPG CAPN1 CAPN10 CAPN2 CAPN5 CAPRIN2 CARD10 CARD11 CARHSP1 CARS2 CASP2 CATSPER3 CATSPERG CAV1 CAVIN1 CBFA2T2 CBFB CBR3 CBR4 CBX3 CBX5 CBX6 CBX8 CC2D2B CCBE1 CCDC117 CCDC12 CCDC136 CCDC137 CCDC142 CCDC154 CCDC57 CCDC6 CCDC62 CCDC69 CCDC71L CCDC78 CCDC80 CCDC88B CCDC89 CCDC9 CCHCR1 CCIN CCN4 CCN5 CCND1 CCNE1 CCNG2 CCNJL CCNL1 CCNT2 CCNY CCR1 CCR7 CD164L2 CD177 CD200 CD247 CD274 CD2AP CD36 CD44 CD46 CD47 CD55 CD58 CD59 CD83 CDC25B CDC42EP2 CDC42EP3 CDC42EP4 CDC42SE2 CDCA3 CDCA4 CDCA7 CDCP1 CDH13 CDH3 CDIN1 CDIP1 CDK11B CDK14 CDK2AP2 CDK5R1 CDK6 CDKL1 CDKN1A CDKN1C CDKN2B CDKN2C CDKN2D CDR2L CDT1 CDV3 CEACAM19 CEACAM6 CEBPA CEBPD CEL CELSR2 CEMIP2 CENATAC CENPT CEP170 CEP250 CERK CFAP126 CFAP418 CFAP45 CFAP54 CFDP1 CFL2 CFLAR CHAF1B CHCHD6 CHD2 CHD3 CHD9 CHERP CHGB CHKA CHMP2A CHMP6 CHRDL2 CHRNA9 CHST11 CHST15 CHST3 CHSY1 CIAPIN1 CIB2 CIITA CILP2 CISH CITED4 CKB CKS1B CLASP1 CLCN3 CLCN6 CLDN11 CLDN16 CLDN3 CLEC2D CLEC7A CLIP4 CLK1 CLMN CLMP CLSTN1 CLUH CLXN CMBL CMTM2 CMTM3 CMTM7 CNGA1 CNIH3 CNN3 CNOT11 CNOT12 CNOT3 CNR2 COBLL1 COG6 COL16A1 COL17A1 COL1A1 COL23A1 COL27A1 COL4A1 COL5A1 COL6A1 COL6A3 COMMD3 COPB2 COPRS COQ7 COQ8B CORO1A CORO1C CORO6 COTL1 COX19 COXFA4L3 CPEB2 CPEB4 CPSF1 CRABP2 CREB3L2 CREG2 CRELD2 CRH CRIM1 CRIPT CRISPLD2 CRK CRKL CROCC CRYBG2 CSF1 CSF2 CSF3 CSF3R CSNK2A3 CSRP1 CST6 CTBP1 CTCF CTDP1 CTDSP2 CTNND1 CTSC CTSH CTU2 CUEDC1 CUEDC2 CUL9 CUX1 CXADR CXCL8 CXCR1 CXCR4 CXXC1 CXXC5 CYB5A CYB5R1 CYP1A1 CYP1A2 CYP1B1 CYP27C1 CYP3A5 CYP4B1 CYRIA CYTH4 CYTIP DAB2 DAB2IP DAGLB DAP DAPK1 DAPK2 DAXX DBN1 DBNDD2 DCAF1 DCAKD DCBLD1 DCBLD2 DCTN4 DCTN6 DDAH1 DDAH2 DDIT3 DDR1 DEGS1 DEK DENND2A DENND2B DENND2D DENND4A DENND4B DEPDC5 DEPDC7 DGKA DGKQ DGKZ DGLUCY DHCR24 DHODH DHRS12 DHRS2 DHRS3 DHRS9 DIO2 DIP2B DKK1 DKK4 DLC1 DLEC1 DLG1 DLG4 DLG5 DLGAP4 DLX1 DMBX1 DMRT2 DMWD DNAH5 DNAH7 DNAJA4 DNAJB12 DNAJB13 DNAJC17 DNAJC5B DNM2 DNM3 DNMBP DNMT3A DNMT3B DOCK5 DOCK9 DOLPP1 DOT1L DPEP2 DPF3 DPH6 DPP9 DPYD DPYSL2 DPYSL3 DR1 DRAM1 DSE DSN1 DSP DST DSTYK DTX4 DUOXA1 DUSP10 DUSP12 DUSP16 DUSP4 DUSP7 DVL1 DYNC1H1 DYNC2I1 DYRK1A DYRK2 E2F3 EDAR EDARADD EDEM1 EDN1 EDRF1 EEF2K EFEMP1 EFHC1 EFHD2 EFNA1 EFNA4 EFNA5 EFNB1 EFNB2 EGFR EGLN1 EGLN2 EGLN3 EHD1 EHD2 EHF EHMT1 EIF1 EIF2B2 EIF2S3 EIF4G3 ELF4 ELK3 ELK4 ELL ELL2 ELOB ELOVL5 ELOVL6 EMC8 EMG1 EML4 EML6 EMP2 EMP3 EMX2 ENAH ENC1 ENO1 ENTPD7 EOMES EPAS1 EPB41L1 EPC1 EPHA4 EPHB2 EPHB3 EPHB6 EPN3 EPPK1 EPS15 EPSTI1 EQTN ERAL1 ERAP1 ERBB2 ERG ERI2 ERICH6 ERMP1 ERN1 ERRFI1 ESRP1 ESS2 ETFBKMT ETS1 ETS2 ETV3 ETV4 ETV6 EVA1A EVA1C EVC EVL EVX1 EXOC6B EXOC7 EXT1 EYA2 EZR F3 FABP5 FAF2 FAM107B FAM110A FAM110C FAM149B1 FAM174B FAM20A FAM20B FAM20C FAM3B FAM3C FAM50B FAM53B FAM78A FAM81A FANCC FANCE FAP FASLG FAT1 FAT2 FBH1 FBLN2 FBRSL1 FBXL18 FBXL5 FBXO31 FBXO32 FBXO45 FCHSD2 FEM1A FEN1 FGD2 FGD3 FGD6 FGFBP1 FGFR3 FGGY FHOD1 FHOD3 FILIP1L FIZ1 FKBP1A FKBP5 FKRP FLI1 FLNB FLRT2 FLVCR2 FMN1 FMNL1 FMNL2 FMNL3 FN1 FNBP1 FNDC3B FNIP2 FNTB FOXA1 FOXF2 FOXJ1 FOXK1 FOXN1 FOXO1 FOXO6 FOXP1 FOXP4 FOXQ1 FPR3 FRK FRMD4A FRMD4B FRMD6 FRY FST FSTL1 FSTL4 FTSJ3 FUT8 FXYD2 FXYD3 FXYD4 FYB1 FYCO1 FYN FZD10 FZD5 GABARAP GABPB2 GABRE GABRP GADD45A GALE GALM GALNT2 GALNT4 GAN GAP43 GAPT GAPVD1 GAREM1 GARNL3 GAS6 GASK1B GATA2 GATA3 GATA6 GATD1 GCLC GCNT2 GCNT4 GCOM1 GDA GDF11 GDPD3 GEMIN7 GFOD1 GGPS1 GIGYF1 GINS2 GJB4 GJB6 GLI3 GLIS2 GLIS3 GLT1D1 GLTP GLUL GLYR1 GMDS GMPS GNA12 GNA14 GNB1 GNE GNG12 GNPDA1 GPATCH3 GPATCH4 GPBP1 GPD2 GPN1 GPR135 GPR156 GPR157 GPR15LG GPR160 GPR39 GPR87 GPRC5A GPRC5C GPRIN1 GRAMD1A GRAMD2B GREM1 GRHL1 GRHL2 GRHL3 GRK4 GRM7 GRWD1 GSDMA GSDMB GSDMC GSDME GSG1L GSN GTF2IRD1 GTPBP4 GZF1 H2BC15 H2BC5 H3C12 H4C12 H4C16 H4C2 H4C9 HABP4 HAPSTR1 HAS2 HAS3 HCAR3 HCK HCST HDAC10 HDAC5 HDGFL2 HEBP1 HEBP2 HECTD4 HEG1 HEMK2 HERC3 HES1 HEXD HEY1 HEY2 HFE HIF1A HILPDA HIP1 HIPK2 HIVEP1 HIVEP3 HK1 HM13 HMGA1 HMGA2 HMGCS2 HMGN1 HMGN2 HNF1B HNRNPH3 HNRNPLL HNRNPR HNRNPU HOMEZ HORMAD2 HOXA1 HOXA10 HOXB4 HOXD3 HPCAL1 HRH1 HS3ST1 HSD17B2 HSD17B6 HSF2BP HSPB7 HSPB8 HTR1D HTR1F HTR7 HTRA1 HYCC1 ICOSLG ID2 ID4 IDO2 IER5 IFFO1 IFFO2 IFI30 IFI44L IFIT2 IFITM1 IFNE IFNGR1 IFNGR2 IGF1R IGF2 IGF2BP2 IGF2BP3 IGFBP3 IGFBP7 IGFL1 IGSF11 IGSF5 IGSF6 IKZF2 IL10RA IL10RB IL12RB1 IL16 IL1A IL1B IL1R1 IL1RAP IL20RA IL20RB IL4R IL6 IL6R IL7R ILK ILRUN IMPA2 INAVA ING1 INHBA INHBB INO80C INPP1 INPP4A INPP5A INPP5D INPP5F INPPL1 INSC INSIG1 INSYN2B INTS1 IPO13 IQCE IQCJ-SCHIP1 IRAG1 IRF2 IRF2BP2 IRF2BPL IRF4 IRF6 IRF8 IRS1 IRS2 IRX3 ISCA2 ISG20 ISY1 ITCH ITGA1 ITGA2 ITGA2B ITGA3 ITGA5 ITGA6 ITGAE ITGAV ITGB3 ITGB5 ITGB7 ITGB8 ITM2B ITM2C ITPK1 ITPR1 ITPR3 ITPRID2 ITPRIP ITSN2 IVL IVNS1ABP JAG1 JAML JARID2 JAZF1 JCAD JDP2 JMJD1C JMJD6 JMJD7 JOSD1 JPH2 JRK JUN JUP KALRN KANK1 KANK2 KANSL1 KAT2B KAT5 KATNAL1 KAZALD1 KCND2 KCNJ15 KCNJ2 KCNK1 KCNK17 KCNMA1 KCTD1 KCTD10 KCTD7 KDM1A KDM2A KDM2B KDM5B KDM7A KHK KHNYN KIAA0040 KIAA0232 KIAA1217 KIAA1671 KIF13A KIF14 KIF3C KIFC3 KIRREL1 KL KLC1 KLF10 KLF13 KLF2 KLF3 KLF4 KLF5 KLF6 KLF7 KLF9 KLHL17 KLHL22 KLHL6 KLRC2 KMT2D KMT2E KRR1 KRT13 KRT17 KRT23 KRT5 KRT7 KRT8 KRTCAP2 KSR1 KSR2 KTN1 KYAT1 KYNU L3HYPDH LAMA2 LAMA3 LAMA4 LAMB1 LAMB3 LAMC1 LAMC2 LAMTOR1 LAPTM5 LARP1 LAT2 LATS2 LBH LCOR LCP2 LDAH LEPROT LETM2 LGALS3 LGALS4 LGR4 LHFPL2 LHX1 LHX4 LIMA1 LIMCH1 LIMD1 LIMK1 LIMK2 LIMS1 LIPE LIPG LIPH LMNB1 LMNB2 LMTK1 LMTK3 LNX2 LOXL1 LOXL2 LPAR1 LPCAT1 LPCAT4 LPIN2 LRATD1 LRATD2 LRIG1 LRIG3 LRMDA LRP1 LRRC32 LRRC37A3 LRRC45 LRRC8D LRRFIP1 LRTOMT LSM14B LSM3 LSM4 LST1 LTBP3 LTBP4 LTO1 LY6D LY6E LY9 LYL1 LYN LYPD6B LYPLA1 LYST MAB21L3 MACC1 MACF1 MACROH2A1 MAD1L1 MADD MAFG MAG MAL MAL2 MALL MAML2 MAML3 MAN1C1 MAN2A2 MAN2C1 MANBA MAP3K1 MAP3K13 MAP3K14 MAP3K3 MAP3K5 MAP3K8 MAP3K9 MAP4K1 MAP4K3 MAP4K4 MAP6 MAP7D1 MAPK13 MAPK8IP3 MAPKAPK2 MAPKBP1 MARCKS MARCKSL1 MARVELD1 MAST4 MASTL MAT2A MATCAP1 MAZ MB21D2 MBNL2 MBOAT1 MC1R MCAM MCC MCEE MCF2L MCF2L2 MCFD2 MCL1 MCM5 MCM7 MDC1 MDGA1 MDM4 ME3 MEAF6 MECOM MED18 MED8 MEF2A MEGF9 MEIS1 MEIS2 MEPCE MEST MET METTL27 METTL2B METTL9 MFAP4 MFSD12 MGAT4A MGAT4B MGAT5 MGLL MICAL2 MICAL3 MICALL1 MICB MIDEAS MIEF2 MIIP MINDY1 MINDY2 MINDY4 MIPOL1 MITF MLKL MLLT10 MLST8 MLXIP MMD MMP14 MMP28 MMP3 MMP7 MMS19 MN1 MOB2 MOB3A MOCS1 MOGAT2 MON2 MORC3 MORN1 MOV10 MOV10L1 MPDU1 MPEG1 MPHOSPH8 MPHOSPH9 MPP7 MPZL1 MRC2 MRFAP1L1 MRGPRD MRM3 MRNIP MRPL1 MRPL45 MRTFA MSC MSI2 MSN MST1R MSX2 MT2A MTA1 MTAP MTCL1 MTHFD2 MTMR11 MTMR12 MTMR3 MTO1 MTRFR MTSS1 MTSS2 MTUS1 MTX2 MUC2 MUS81 MVB12B MXD1 MYBL1 MYCN MYG1 MYH14 MYH9 MYLK MYLK4 MYO10 MYO15A MYO18A MYO1A MYO1B MYO1F MYO7B MYO9B MYOF MYOM1 MYPN N4BP1 NAA10 NADSYN1 NAMPT NANOS1 NAP1L4 NARF NARS2 NAT10 NATD1 NAV1 NAV2 NBL1 NCAPH NCAPH2 NCF4 NCK2 NCLN NCOA2 NCOA3 NCOA7 NCOR2 NCS1 NDC80 NDFIP2 NDST1 NDUFS6 NDUFV2 NDUFV3 NEBL NECTIN1 NEDD4 NEDD4L NEIL2 NEK2 NEK6 NEK7 NEK9 NELFCD NET1 NEU3 NEURL1B NEUROD2 NF2 NFAM1 NFAT5 NFATC2 NFATC3 NFIA NFIB NFIC NFIL3 NFIX NFKBIZ NFX1 NGRN NKD2 NLE1 NLGN2 NLRC5 NLRP1 NLRP12 NME1 NMRK1 NNMT NOD1 NOL12 NOTCH1 NOTCH4 NPAS2 NPR1 NPRL3 NQO2 NR1H3 NR2F2 NR2F6 NR3C1 NR6A1 NRG1 NRIP1 NRP1 NRP2 NSD2 NSFL1C NSMCE2 NSUN2 NSUN6 NSUN7 NT5C2 NT5DC2 NT5E NTM NTMT1 NTN4 NTSR1 NUAK1 NUDT16L1 NUP62 NUP85 NXF1 NXN NXPE3 OAS1 ODAD4 ODC1 OGFRL1 OPN3 OPRK1 OSBP OSBPL10 OSBPL2 OSBPL3 OSBPL9 OSMR OSR1 OTUD7B OTULIN OXCT2 OXR1 P2RX1 P4HA2 PACSIN2 PADI3 PAG1 PAK6 PALLD PALM PALM2AKAP2 PALM3 PANK4 PANX1 PAPPA PAQR7 PAQR8 PARD3 PARN PARP14 PARP15 PARP6 PATL2 PAX7 PAX8 PBX1 PBXIP1 PC PCBP2 PCDH7 PCDHGA1 PCF11 PCNX1 PDAP1 PDCD1 PDCD1LG2 PDCD4 PDE10A PDE2A PDE4B PDE4D PDE4DIP PDE6A PDE8A PDE9A PDGFA PDGFB PDGFC PDGFRB PDLIM5 PDLIM7 PDP1 PDZD2 PEPD PERP PEX14 PFAS PFKFB3 PGPEP1 PHC2 PHF19 PHF2 PHF20 PHF3 PHF5A PHLDA1 PHLDA2 PHLDB1 PHLDB3 PHLPP1 PHRF1 PHYH PIAS3 PICALM PIGR PIGU PIGZ PIK3CD PIK3R1 PIK3R3 PIK3R5 PIP4K2A PIP4K2B PIR PITPNC1 PITRM1 PITX1 PKN2 PKP1 PKP2 PLA2G4D PLA2R1 PLAAT3 PLBD1 PLCB2 PLCD1 PLCG2 PLCXD2 PLD1 PLEC PLEKHA4 PLEKHA7 PLEKHF2 PLEKHG1 PLEKHG2 PLEKHG3 PLEKHG7 PLEKHM2 PLEKHN1 PLEKHO1 PLEKHO2 PLIN2 PLK2 PLOD1 PLOD2 PLPP1 PLPP7 PLSCR2 PLXDC1 PLXNA2 PLXNC1 PLXND1 PMEPA1 PMVK PNKD PNMT PODNL1 PODXL POGZ POLD2 POLE4 POLG2 POLR1G POLR2H POLR2L POLRMT POP5 POU2AF1 POU2F2 POU5F1B PPARA PPARG PPARGC1B PPDPF PPFIA1 PPFIBP1 PPFIBP2 PPIL1 PPM1F PPM1N PPP1CB PPP1R12B PPP1R13B PPP1R14C PPP1R16B PPP1R1B PPP1R37 PPP1R3B PPP1R3C PPP1R9B PPP2R3A PPP2R5C PPP4R3A PPP6R3 PPRC1 PRAG1 PRAM1 PRCD PRDM1 PRDM16 PRDM2 PREP PRICKLE1 PRICKLE2 PRIMA1 PRKAG2 PRKCE PRKCI PRKCQ PRKRIP1 PRMT7 PRNP PROC PROCA1 PROM2 PROSER2 PRP4K PRR15L PRR3 PRR5L PRRX2 PRSS23 PRSS3 PRSS53 PSMA6 PSMD12 PSMD4 PSMG3 PSTPIP1 PTAFR PTEN PTGER4 PTGFRN PTGR3 PTHLH PTK2 PTK2B PTK7 PTMA PTMS PTP4A2 PTPN1 PTPN12 PTPN13 PTPN14 PTPN2 PTPN3 PTPRC PTPRE PTPRF PTPRJ PTPRK PTPRM PTPRU PURA PXDN PXN PXYLP1 PYGL QKI QPCT QRICH1 QRICH2 QTGAL RAB11FIP1 RAB15 RAB27A RAB31 RAB35 RAB36 RAB3IL1 RAB40C RABGAP1L RAD23B RAD50 RAD52 RAD54L RAE1 RAET1E RAI1 RAI14 RALA RALGAPA2 RAMP1 RANGAP1 RAP1GAP2 RAP2B RAPGEF1 RAPGEF3 RAPGEFL1 RARRES1 RARRES2 RASA3 RASD2 RASSF1 RASSF3 RB1CC1 RBBP8 RBFOX2 RBKS RBM47 RBPJ RBPMS RCAN1 RCBTB2 RCC2 RCN1 RCOR1 RCSD1 RDM1 RDX RECQL4 RECQL5 REL RERE RETREG3 REV3L RFT1 RFTN1 RFX2 RGS1 RGS10 RGS12 RGS3 RHBDD3 RHEX RHOBTB2 RHOBTB3 RHOC RHOF RHOU RHPN2 RILPL1 RIN2 RIPK2 RIPK4 RIPOR2 RMI2 RNASE6 RNASEH2A RND3 RNF13 RNF144B RNF145 RNF208 RNF213 RNF217 RPIA RPL22L1 RPL26 RPL32 RPL7L1 RPLP1 RPS15A RPS19BP1 RPS24 RRAS RREB1 RRM1 RRP12 RTL1 RTL10 RTN4RL1 RUBCN RUNX1 RUNX2 RUNX3 RXRA S100A16 S100A3 S100PBP SACK1A SACK1B SACK1F SACK1G SACK1H SAMD13 SAMD4A SAMD8 SASH1 SASS6 SBF2 SCAMP5 SCARA5 SCARB2 SCARF1 SCCPDH SCG2 SCHIP1 SCNN1A SCNN1G SCUBE3 SDC1 SDCBP2 SEC13 SEC14L1 SEC14L2 SEC24A SELL SEMA3B SEMA3C SEMA3F SEMA4D SEMA5A SEMA6D SEMA7A SEPTIN1 SEPTIN10 SERINC2 SERINC5 SERP2 SERPINA1 SERPINB6 SERPINB9 SERPINF2 SERTAD2 SESTD1 SET SETBP1 SETD3 SETD9 SETDB1 SF3A2 SF3A3 SFI1 SGK1 SGMS1 SGPL1 SGPP1 SH2B3 SH2D2A SH2D4A SH3BGRL3 SH3BP5 SH3PXD2A SH3PXD2B SH3RF2 SH3TC1 SH3TC2 SHANK2 SHH SHISAL1 SHMT2 SHROOM3 SIGLEC14 SIK1 SIL1 SIPA1L1 SIPA1L2 SIPA1L3 SIRAL2 SIRPA SIRT5 SIX4 SKAP1 SKI SLA SLC11A2 SLC14A1 SLC19A1 SLC19A2 SLC1A3 SLC1A4 SLC20A1 SLC20A2 SLC22A23 SLC23A2 SLC24A4 SLC25A11 SLC25A19 SLC25A25 SLC25A28 SLC25A37 SLC25A51 SLC2A1 SLC2A12 SLC2A3 SLC2A4RG SLC2A9 SLC30A2 SLC35B3 SLC35E3 SLC35F6 SLC37A2 SLC38A1 SLC38A12 SLC38A4 SLC39A10 SLC39A11 SLC39A13 SLC43A3 SLC45A3 SLC45A4 SLC47A2 SLC4A3 SLC66A2 SLC6A12 SLC6A2 SLC7A5 SLC7A8 SLC9A2 SLC9A8 SLCO3A1 SLX4IP SMAD3 SMAD7 SMAP2 SMARCA2 SMG6 SMG7 SMG9 SMIM14 SMNDC1 SMOC1 SMOX SMTN SMTNL2 SMURF1 SNAI1 SNRNP200 SNTB1 SNTB2 SNUPN SNX10 SNX20 SNX31 SNX5 SOCS2 SOCS7 SORBS1 SORBS2 SORL1 SOX13 SOX2 SOX4 SOX7 SP3 SP6 SPAG1 SPAG17 SPATS2L SPG7 SPHK1 SPI1 SPINK1 SPINT1 SPMIP8 SPRED2 SPRY4 SPSB1 SPTBN1 SPTSSB SRC SREBF2 SRGAP1 SRGAP2 SRGAP3 SRGN SRP9 SRRM3 SRRT SRSF1 SRSF12 SSH2 SSPN SSU72 ST14 ST3GAL1 ST3GAL2 ST3GAL3 ST3GAL4 ST3GAL5 ST6GALNAC6 STARD13 STAT4 STAU2 STEAP3 STIM2 STIP1 STK10 STK11 STK16 STK17A STK24 STK3 STK35 STK38 STK39 STK4 STMN3 STON2 STRA6 STRN4 STUB1 STUM STXBP1 STYK1 SUGP1 SULF2 SUN1 SUSD1 SUSD3 SUSD6 SVIL SYBU SYK SYN2 SYNDIG1 SYNE3 SYNGAP1 SYNJ2 SYNPO SYNPO2 SYP SYPL1 SYT1 SYT12 SYT15 SYT7 TACC2 TACC3 TACSTD2 TAF1B TAGAP TAGLN3 TAMALIN TAMM41 TANC1 TAP1 TARBP1 TARS2 TAX1BP1 TBC1D1 TBC1D10C TBC1D14 TBC1D8 TBC1D9 TBCB TBCEL TBL1XR1 TBL2 TBX2 TBX3 TBXA2R TCF7 TCF7L1 TCF7L2 TCFL5 TCIM TCP1 TCTA TCTN1 TEAD1 TECPR1 TECR TEDC2 TENM2 TENM4 TENT4A TENT5A TENT5B TENT5C TESC TESMIN TET3 TEX2 TFAP2A TFAP2C TFDP2 TFEB TFRC TGFA TGFB1 TGFB2 TGFBI TGFBR1 TGFBR2 TGFBR3 TGIF1 TGM2 THADA THAP1 THAP3 THBD THBS1 THBS2 THBS3 THEM4 THEMIS2 THOC2 THOC6 THOC7 THRA THRB THSD4 THUMPD3 TIAM1 TIAM2 TIGAR TIMCC TIMP3 TINAGL1 TIPARP TJP2 TKT TLE2 TLE6 TM2D1 TM4SF1 TM4SF18 TM9SF1 TM9SF2 TMC7 TMC8 TMCO4 TMEM106A TMEM107 TMEM120B TMEM121 TMEM145 TMEM154 TMEM165 TMEM17 TMEM170B TMEM181 TMEM185B TMEM200B TMEM220 TMEM229B TMEM242 TMEM250 TMEM253 TMEM268 TMEM40 TMEM45A TMEM45B TMEM51 TMEM63B TMEM64 TMEM80 TMEM91 TMEM94 TMEM97 TMOD3 TMPO TMPRSS4 TMSB10 TMSB4X TNC TNFAIP3 TNFAIP8 TNFRSF10C TNFRSF11B TNFRSF12A TNFRSF13B TNFRSF21 TNFRSF25 TNFSF10 TNK2 TNNI2 TNNT3 TNPO1 TNS1 TNS2 TNS3 TOB1 TOLLIP TOMM22 TOMM40L TOP2A TOX2 TP53INP1 TP63 TP73 TPCN1 TPD52 TPM1 TPM4 TPRN TRA2B TRAF2 TRAF3 TRAK1 TREH TRERF1 TRIB1 TRIB2 TRIB3 TRIM11 TRIM14 TRIM16 TRIM25 TRIM29 TRIM31 TRIM33 TRIM44 TRIM47 TRIM52 TRIO TRIP10 TRMT1 TRMT44 TRMT5 TRNAU1AP TRPM2 TRPV2 TSC22D2 TSC22D3 TSKU TSLIG2 TSPAN14 TSPAN18 TSPAN2 TSSC4 TSTD1 TTC16 TTC21A TTC22 TTC23L TTC7B TTC8 TTLL12 TTPAL TTYH1 TUBA1A TUBB6 TUBB8 TUBG1 TUBGCP2 TUT1 TWIST2 TXLNB TXNIP TXNRD1 TYMP TYRP1 UACA UAP1L1 UBA6 UBAC2 UBASH3B UBE2H UBE2I UBE2J2 UBE2O UBE2S UBE2V2 UBE3C UBQLN4 UBR5 UBXN10 UBXN8 UCK2 UGGT1 UGT1A4 UHRF1 ULK1 UNC13D UNC5B UNK UPB1 UPP1 UQCC1 UQCC2 UQCR11 UQCRC1 URB1 USF3 USP21 USP3 USP34 USP40 USP44 USP48 USP6NL USP9X UXS1 VAMP1 VANGL1 VANGL2 VASN VAV2 VAV3 VCL VCPKMT VEGFA VEGFB VEGFC VGF VGLL3 VIL1 VIM VIPR1 VMP1 VOPP1 VPS37C VPS37D VPS52 VPS72 VPS8 VRK1 VSIG10 VSIG2 VSIR VSX1 VTI1A VWA1 VWA5B1 VWA8 VWF WASF2 WASL WDFY2 WDR26 WDR4 WDR59 WDR74 WDR91 WEE1 WHRN WIPF1 WNT4 WNT5A WNT6 WNT7A WNT7B WNT8B WNT9A WSB1 WWC1 WWP2 WWTR1 XDH XPC XPO1 XPR1 XRCC3 XXYLT1 XYLT1 XYLT2 YAP1 YPEL2 YWHAQ YWHAZ YY1 ZBED2 ZBTB10 ZBTB16 ZBTB17 ZBTB35 ZBTB4 ZBTB46 ZBTB7C ZC3H10 ZC3H18 ZC3H7A ZC3HAV1 ZCCHC2 ZCCHC24 ZCCHC8 ZDHHC16 ZDHHC20 ZDHHC3 ZEB2 ZFAND5 ZFHX3 ZFHX4 ZFP36L1 ZFP62 ZFP91 ZFP92 ZFTA ZHX3 ZIC2 ZMIZ1 ZMIZ2 ZMYM1 ZMYM5 ZMYND8 ZNF205 ZNF217 ZNF236 ZNF251 ZNF267 ZNF276 ZNF281 ZNF311 ZNF320 ZNF331 ZNF341 ZNF395 ZNF423 ZNF425 ZNF438 ZNF462 ZNF486 ZNF488 ZNF516 ZNF518B ZNF526 ZNF532 ZNF552 ZNF561 ZNF581 ZNF592 ZNF608 ZNF623 ZNF626 ZNF689 ZNF696 ZNF703 ZNF704 ZNF706 ZNF764 ZNF774 ZNF783 ZNF839 ZNF846 ZNRF2 ZSWIM6 ZYX
